Paper: PMC10648111
Source: Rummagene, which extracts columns of genes from supplementary tables. Genes are given as human symbols even where the study used another organism, and not in the table's order.

Column: ijms-24-15867.nxml--Protein
Caption: using the 2−ΔΔCT method. The primers used in the present study are listed in **Table 2**  Primer sequencesBMRF1BRLF1BZLF1EBNA1HDAC5HDAC9GAPDHMEF2DMLKLRIPK1RIPK3SP1SP3
Genes (5): HDAC5, HDAC9, SAMHD1, SP1, SP3
